Paper: PMC6992931
Gene lists read by software from the paper's tables and supplementary files (Rummagene). Names were converted to human gene symbols, whatever the organism studied; row order is not kept.

Column: main.nxml--Gene
Caption: we applied a two-sample Mendelian randomization approach using 10 GWAS-identified SNPs predictive of LTL. **Table 4**  Individual LTL-associated SNPs and BCR in localized PCa receiving radical prostatectomy or radiotherapyACYP2PXKTERCNAF1TERTOBFC1CTC1ZNF208DHX35ZBTB46
Genes (9): ACYP2 CTC1 DHX35 NAF1 PXK STN1 TERT ZBTB46 ZNF208
